Paper: PMC10859535
Gene lists read by software from the paper's tables and supplementary files (Rummagene). Names were converted to human gene symbols, whatever the organism studied; row order is not kept.

Column: main.nxml-Table_1-Biomarkers
Genes (8): ACSS2, CD36, FA2H, FTO, LPCAT1, OTUB2, SCD, SREBF1
